Paper: PMC6718597
Source: Rummagene, which extracts columns of genes from supplementary tables. Genes are given as human symbols even where the study used another organism, and not in the table's order.

Column: CAM4-8-4976-s001.docx-0-Unnamed_0
Caption: As presented in study flowchart (Figure **S1**)  Click here for additional data file
Genes (13): KIR2DL1, KIR3DS1, KIR2DS1, KIR3DL1, KIR3DL2, KIR2DS5, KIR2DS4, KIR3DL3, KIR2DL4, KIR2DL3, KIR2DL2, KIR2DS2, KIR2DS3

Column: CAM4-8-4976-s001.docx-1-Unnamed_0; CAM4-8-4976-s001.docx-2-Unnamed_0
Caption: As presented in study flowchart (Figure **S1**)  Click here for additional data file
Genes (15): KIR2DL4, KIR2DL1, KIR2DS4, KIR3DL2, KIR2DL5A, KIR2DL3, KIR3DL1, KIR3DS1, KIR2DS5, KIR2DL2, KIR3DL3, KIR2DS3, KIR2DS1, KIR2DS2, KIR2DL5B
